Source: Rummagene, which extracts columns of genes from supplementary tables. Genes are given as human symbols even where the study used another organism, and not in the table's order.

Genes (6): GPANK1, PRB3, BAG6, C6orf47, MSH5, CLIC1
Column: fgene-11-539227.nxml--Feature_group
Caption: different combination of “a” and “λ” generates various numbers of features, as shown in **Table 4**  Number of features in each group computed using Equation (10)G1G2G3G4G5G6G7G8G9

Paper: PMC7527634
